Paper: PMC10798145
Gene lists read by software from the paper's tables and supplementary files (Rummagene). Names were converted to human gene symbols, whatever the organism studied; row order is not kept.

Column: v1.xml-TABLE_2-Gene_symbol
Genes (69): UNC13D, CD9, STX4, ARRDC1, YBX1, HSPA8, MAPK1, SYTL4, SNAP23, STX1A, TSG101, YKT6, RAB11A, MRGPRX3, ZHX2, HGS, TFRC, CD82, CHMP4B, RAB2B, CHMP4A, HPSE, RALA, RAB35, RAB9A, STAM, VAMP7, CTTN, SDCBP, ITGB1, CHMP2A, DGKA, SDC1, RAB27B, SYNCRIP, WWP2, PDCD6IP, ISG15, RAB22A, RAB27A, VPS4B, AGO2, PIKFYVE, CHMP4C, MAPK3, IZUMO1R, VAMP8, VAMP3, MMP14, CD63, HNRNPA2B1, MYLK, TSPAN8, ARF6, VTA1, CIT, HSPG2, BST2, LITAF, PLD2, PKM, EXPH5, ATG5, RAB7A, VPS4A, SYT7, FLOT2, RAB5A, RALB
